Paper: PMC11621968
Gene lists read by software from the paper's tables and supplementary files (Rummagene). Names were converted to human gene symbols, whatever the organism studied; row order is not kept.

Column: JEV2-13-e70024-s001.docx-0-Gene
Genes (56): SERPINC1, SERPING1, C4B, CASP3, SNAP23, MPO, PON1, RAB14, ACAP1, ALDOA, GGCT, ADGRF4, CSTA, ATP5F1A, GP1BA, BASP1, ZYX, H2BC5, F12, CPA4, C5, SERPINF2, C4BPB, TMSB10, MUC2, PRG4, MASP1, MUC6, TNC, EMILIN1, GAPDH, F10, PRSS3, C1QTNF3, CAPN1, CDSN, IGLL1, RAB11B, HPX, SRGN, MUC5B, C3, CST1, YWHAZ, RAB10, ALB, HSPA6, TMSB4X, ITGA2B, ITIH2, VASP, APOC2, APOB, APOA1, RAB27B, A2M
